Source: Rummagene, which extracts columns of genes from supplementary tables. Genes are given as human symbols even where the study used another organism, and not in the table's order.

Genes (44): APAF1, BAD, BAK1, BAX, BBC3, BCL2, BCL2A1, BCL2L1, BCL2L11, BCL2L2, BID, BIK, BIRC2, BIRC3, BMF, BNIP3, BNIP3L, BOK, CASP1, CASP10, CASP2, CASP3, CASP4, CASP5, CASP6, CASP7, CASP8, CASP9, CFLAR, GSDMD, GSDME, HRK, IL18, IL1B, MCL1, MEFV, MLKL, NEK7, PMAIP1, PYCARD, RIPK1, RIPK3, XIAP, ZBP1
Column: media-2.xlsx-Supp_Table_1-Unnamed_2; media-2.xlsx-Supp_Table_3-Supplemental_Table_3_Summary_of_average_tissue_tissue_correlations_across_cell_death_genes; media-2.xlsx-Supp_Table_3-Unnamed_1
Caption: pathway (12 genes), necroptosis pathway (4 genes), and pyroptosis pathway (10 genes) (Fig. 1, **Supp. Table 1**)

Genes (39): APAF1, BAD, BAK1, BAX, BBC3, BCL2, BCL2L1, BCL2L11, BCL2L2, BID, BIK, BIRC2, BMF, BNIP3, BNIP3L, BOK, CASP1, CASP10, CASP2, CASP3, CASP4, CASP5, CASP6, CASP7, CASP8, CASP9, GSDMD, GSDME, HRK, IL18, IL1B, MCL1, MLKL, NEK7, PMAIP1, RIPK1, RIPK3, XIAP, ZBP1
Column: media-2.xlsx-Supp_Table_1-Unnamed_3
Caption: pathway (12 genes), necroptosis pathway (4 genes), and pyroptosis pathway (10 genes) (Fig. 1, **Supp. Table 1**)

Genes (43): APAF1, BAD, BAK1, BAX, BBC3, BCL2, BCL2A1, BCL2L1, BCL2L11, BCL2L2, BID, BIK, BIRC2, BIRC3, BMF, BNIP3, BNIP3L, BOK, CASP1, CASP10, CASP2, CASP3, CASP4, CASP5, CASP6, CASP7, CASP8, CASP9, CFLAR, GSDMD, GSDME, HRK, IL18, IL1B, MCL1, MEFV, MLKL, NEK7, PMAIP1, PYCARD, RIPK1, RIPK3, ZBP1
Column: media-2.xlsx-Supp_Table_4-Supplemental_Table_4_Number_of_GTEx_v8_tissues_tested_for_each_gene_in_the_cell_death_gene_array; media-2.xlsx-Supp_Table_5-Supplemental_Table_5_Number_of_eQTLs_identified_by_JTI_in_each_gene_tissue_prediction_model
Caption: pathway (12 genes), necroptosis pathway (4 genes), and pyroptosis pathway (10 genes) (Fig. 1, **Supp. Table 1**)

Genes (38): BAD, BAK1, BAX, BBC3, BCL2, BCL2A1, BCL2L1, BCL2L11, BCL2L2, BID, BIK, BIRC2, BMF, BNIP3, BNIP3L, BOK, CASP10, CASP2, CASP3, CASP6, CASP7, CASP8, CASP9, CFLAR, GSDMD, GSDME, HRK, IL18, IL1B, MCL1, MEFV, MLKL, NEK7, PMAIP1, PYCARD, RIPK1, RIPK3, ZBP1
Column: media-2.xlsx-Supp_Table_8-Unnamed_8
Caption: pathway (12 genes), necroptosis pathway (4 genes), and pyroptosis pathway (10 genes) (Fig. 1, **Supp. Table 1**)

Genes (34): BAD, BAK1, BAX, BBC3, BCL2, BCL2L1, BCL2L11, BCL2L2, BID, BIK, BIRC2, BMF, BNIP3, BNIP3L, BOK, CASP10, CASP2, CASP3, CASP6, CASP7, CASP8, CASP9, GSDMD, GSDME, HRK, IL18, IL1B, MCL1, MLKL, NEK7, PMAIP1, RIPK1, RIPK3, ZBP1
Column: media-2.xlsx-Supp_Table_8-Unnamed_9
Caption: pathway (12 genes), necroptosis pathway (4 genes), and pyroptosis pathway (10 genes) (Fig. 1, **Supp. Table 1**)

Paper: PMC10312822
